Paper: PMC11372790
Gene lists read by software from the paper's tables and supplementary files (Rummagene). Names were converted to human gene symbols, whatever the organism studied; row order is not kept.

Column: fonc-14-1413255.nxml-Table_1-Gene
Genes (11): CTNNB1, EGFR, FZD2, GLI1, GLI2, GSK3B, PDGFA, PDGFB, PTCH1, SHH, SMO
